Gene lists read by software from the paper's tables and supplementary files (Rummagene). Names were converted to human gene symbols, whatever the organism studied; row order is not kept.

Genes (1066): A2ML1 AASS ABCG2 ABCG5 ABHD16A ABI3BP ABO ACAD10 ACAN ACSM5 ACTL7B ACTN3 ACTR8 ACTRT2 ADAMTSL1 ADARB1 ADAT3 ADCY6 AFM AHCTF1 AK3 AKAIN1 AKAP12 AKAP19 AKR1B15 ALDH2 ALG5 ALOX5AP ALS2 AMOTL1 AMPH ANKHD1 ANKHD1-EIF4EBP3 ANKK1 ANKRA2 ANKRD66 ANKZF1 ANLN APCDD1 APH1B APLP1 APOL2 APOLD1 AQP8 ARF1 ARFRP1 ARHGAP24 ARHGAP5 ARHGDIB ARHGEF11 ARID3A ARIH1 ARMC12 ARMC7 ARMS2 ASB15 ASB2 ASB4 ASCC2 ATG4D ATOX1 ATP1A3 ATP1B2 ATP5PD ATP6V0A2 ATP6V1G2 ATPSCKMT ATR ATXN2 B3GAT2 B3GNT4 B4GALNT1 BAG4 BAG5 BATF3 BBS7 BCHE BET1 BICDL1 BIRC6 BLOC1S6 BLTP2 BLTP3A BMP8B BPNT1 BRAP BRINP2 BRSK1 BTF3 BTF3L4 BTLA C15orf40 C19orf12 C2orf68 C6orf47 CA5A CABP7 CACNG8 CAMK2G CAMKK2 CARD8 CASQ1 CATSPER3 CATSPERT CBFA2T3 CCDC144A CCDC167 CCDC170 CCDC25 CCDC82 CCDC87 CCL8 CCNA2 CCNDBP1 CCNK CCRL2 CCS CCT5 CD19 CD1D CD34 CD40 CD59 CD68 CD82 CDC14B CDC14C CDC37L1 CDH18 CDH3 CDH9 CDHR2 CDK15 CDK3 CDKL3 CDX2 CEP43 CERKL CES2 CFAP184 CFAP263 CFAP57 CHD1 CHEK2 CHPF2 CHRNA6 CIAO2B CIB1 CIDEC CISD1 CKB CLDN16 CLDN8 CLEC2D CLEC3B CLIP4 CLK1 CLN8 CLPX CLVS1 CNGA1 CNIH4 CNR1 CNR2 CNRIP1 COA7 COA8 COG3 COL14A1 COL4A4 COL6A3 COPB2 COPG1 COPS7A COPZ1 COQ6 CPA6 CPAP CPLANE2 CPM CPN1 CPS1 CPSF3 CRHBP CRNN CRYBB3 CSNK2A2 CSNK2B CSRNP1 CTRB1 CTSC CTSF CTXND1 CUEDC1 CUX2 CWC22 CXCL8 CYGB CYLC2 CYP1B1 CYP2D7 CYP2R1 CYP39A1 CYP4F11 CYTH1 DAND5 DCAF4L2 DCUN1D1 DDHD1 DDHD2 DDR2 DDX27 DDX31 DDX39B DDX55 DDX59 DEFA3 DEFB125 DEK DENND2A DENND5A DET1 DEUP1 DHH DHRS11 DIABLO DIPK1C DLL3 DLX3 DMBT1 DMRT3 DNAJB12 DNAJB2 DNAJC15 DPH3 DRC8 DTL DYM EBF1 EDN1 EEF1AKMT1 EFCAB12 EGLN1 EIF1B EIF2B1 EIF3D EIF4A1 EIF4EBP3 ELF5 ELMOD2 EMP1 ENPP1 ENPP3 ENTPD3 ENTPD4 ENTPD7 ENTR1 EPHA1 EREG ERICH3 ERICH5 ERP29 ERP44 ERRFI1 ERVFRD-1 ETFBKMT EVPLL EXOSC7 EXOSC8 EXOSC9 EXTL1 FAH FAM111A FAM111B FAM135B FAM162A FAM81B FANCD2 FANCD2OS FASTKD1 FASTKD5 FAT3 FAU FBLL1 FBXO3 FES FGB FGD2 FGFR1 FHAD1 FHL3 FIGNL2 FKBP5 FKBP9 FLACC1 FLG2 FOLR2 FOXC1 FOXN2 FOXO3 FOXP1 FRAS1 FRMD5 FRMPD1 FSBP FURIN FUT2 G3BP1 GAB1 GABBR1 GABPB2 GADD45GIP1 GAK GAPT GARNL3 GAS2L1 GAS6 GDF6 GDPGP1 GGNBP2 GGT1 GIGYF2 GINS3 GJA4 GJC2 GLIPR1 GLIS1 GLRX GLUD1 GLYCTK GMDS GNAI3 GNAT2 GNG10 GOLGA5 GOT1L1 GOT2 GPANK1 GPIHBP1 GPR107 GPR19 GPR61 GPR62 GPX6 GPX7 GRB2 GRIK5 GSTM3 GSTO1 GSTO2 GTF2H3 GTF3C4 GTPBP2 GUK1 H1-10 H1-3 H1-8 H2AC12 H3C4 H4C7 HABP4 HAO1 HAPLN4 HAPSTR1 HAS1 HAUS2 HDAC9 HDDC3 HDLBP HECA HECTD4 HGFAC HILPDA HLA-C HLF HMCES HMG20B HMHB1 HNMT HNRNPC HNRNPK HOMER2 HORMAD2 HSCB HSPA4 HSPBP1 HTR2A HYLS1 IARS2 IBA57 IDH3B IFI44L IFITM10 IFITM3 IFNAR1 IFT122 IGFBP4 IGHMBP2 IGSF9B IL12RB2 IL17RB IL31 IL4 IL40 IL6 IL9 ILF3 ILRUN INPP5J INSL3 INSL5 INTS7 INVS IPMK IQCJ IQCJ-SCHIP1 IRS1 IRX1 IRX5 IRX6 ISM1 ITGA11 ITGB5 IVL JAG2 JPT1 JRKL JUP KBTBD8 KCMF1 KCNA2 KCNC1 KCNE4 KCNJ11 KCNJ13 KCNJ15 KCNJ5 KCNK3 KCNMA1 KCNMB3 KCNT1 KCNV1 KCTD2 KDM5B KIAA0513 KIAA1549L KIF27 KIF3A KIFC1 KIRREL2 KLC1 KLF13 KLF2 KLHL1 KLHL24 KLHL26 KLHL36 KLHL41 KLK14 KLLN KLRB1 KLRC2 KRCC1 KRI1 KRR1 KRTAP13-1 KRTAP19-6 KTI12 KXD1 L3MBTL3 LAG3 LAMA1 LAMA4 LAMP3 LAMTOR2 LBH LCOR LCORL LDLR LEAP2 LETM2 LHX3 LIFR LILRA5 LIME1 LINGO2 LINGO3 LKAAEAR1 LMAN2 LMO1 LPAR6 LPIN3 LRAT LRCH1 LRG1 LRGUK LRP12 LRRC27 LRRC28 LRRC52 LRRC57 LRRC71 LRRC73 LRRC75B LRRC8C LRRFIP1 LSM1 LSM10 LY6G6F LY6H LYPLA1 MAD1L1 MAFK MAL2 MAMSTR MANEA MAP7 MAP9 MAPK8 MAPK8IP2 MAPKAPK5 MARK3 MARVELD3 MASTL MCCD1 MCHR1 MDP1 MED11 MED13L MEGF9 MEX3A MEX3D MGAT5 MICB MIF4GD MIGA2 MINDY4 MIPEP MIX23 MMP12 MMP17 MMP3 MMRN1 MNX1 MOXD1 MPG MPP4 MPV17L MROH5 MRPL49 MRPL51 MRPL55 MRPS22 MRPS23 MS4A4A MT1E MT1F MT1M MT2A MT3 MTRF1 MTUS1 MUCL3 MYH3 MYH6 MYH7 MYO19 MYO1C MYO6 MYOG NAA25 NACC2 NAGLU NAPG NARS2 NATD1 NAXE NBPF3 NCAM1 NCF2 NCR3 NCR3LG1 NDUFA5 NDUFV3 NEDD1 NEK3 NEK6 NEK8 NELFB NENF NFATC2IP NFKBID NFKBIL1 NFXL1 NKG7 NLRP3 NOCT NOVA1 NPBWR2 NPHS1 NPNT NPY1R NPY2R NR1I2 NRP2 NSD3 NSUN2 NT5C NT5DC2 NTN4 NTSR2 NUDT1 NUDT14 NUMBL NUP214 NUTM2B OAS2 OBSCN ODF1 OLAH OLFM2 OLFML2A OR11A1 OR1D2 OR1E1 OR2D2 OR2J3 OR2T34 OR2W1 OR3A1 OR3A2 OR3A3 OR52N1 OR52R1 OR5K2 OR6A2 OS9 OSBPL8 OTOA OXNAD1 P2RX6 PABPC1 PADI6 PANK3 PARK7 PARP14 PARP3 PARS2 PARVG PATE2 PAX6 PC PCDH18 PCDHA1 PCDHA10 PCDHA11 PCDHA12 PCDHA13 PCDHA2 PCDHA3 PCDHA4 PCDHA5 PCDHA6 PCDHA7 PCDHA8 PCDHA9 PCDHAC1 PCGF3 PCIF1 PCNX1 PDCD7 PDE4B PDE4C PDE8A PDIK1L PHETA1 PHF19 PIGS PIK3CA PIK3R5 PIK3R6 PIMREG PINX1 PLA2G7 PLCG1 PLD2 PLEKHA1 PLEKHA7 PLEKHG1 PLEKHG2 PLEKHH3 PLEKHM3 PLK5 PLPP5 PMF1 PMF1-BGLAP PNPLA6 POLD1 POLQ POM121L2 POR POTEC POTEF POU2F2 PPA1 PPARGC1A PPARGC1B PPFIA4 PPIC PPM1M PPP1R14C PPP2R1A PPP3CC PPP3R2 PPP6R1 PRELID3A PRKCG PRNP PROCA1 PROKR2 PRPSAP2 PRSS54 PSG11 PSMD5 PTGR2 PTP4A3 PTPN11 PTPRE PTTG1 PUM3 PUS3 QNG1 RAB11FIP1 RAB14 RAB25 RAB32 RAB34 RAB35 RAB38 RAB3B RAB3GAP2 RAB42 RAD54B RAI1 RARB RARS1 RASSF6 RB1 RBM14 RBM14-RBM4 RBM20 RBM4 RBM4B RBMS1 RBP1 RBP2 RCC1L RECQL REEP1 RFPL2 RFWD3 RGL1 RGS12 RGS17 RGS9 RGS9BP RHBDD1 RHBDD2 RHO RHOD RIN2 RIPOR3 RLIG1 RMDN2 RMI1 RNASE2 RNASE3 RNASEH2C RNF17 RNF181 RNF182 RNF213 RNF224 RNF4 RP1 RPL14 RPL23A RPL6 RPRM RPS13 RSKR RTEL1 RUFY4 RUSC2 S1PR3 SAC3D1 SAMD3 SAXO2 SCAMP4 SCG5 SCGN SCN1A SDF2 SELENBP1 SELENOK SELENOM SEMA4B SERBP1 SETBP1 SETD3 SFSWAP SFXN1 SGCZ SH2B3 SH3BP2 SH3GL3 SH3PXD2A SHC3 SHE SHLD2 SHMT2 SHOC1 SIGLEC10 SLC16A3 SLC16A5 SLC18A2 SLC25A19 SLC25A27 SLC25A28 SLC25A29 SLC25A44 SLC25A47 SLC29A1 SLC2A11 SLC2A4RG SLC30A2 SLC35A4 SLC38A9 SLC39A10 SLC39A14 SLC44A2 SLC4A8 SLC4A9 SLC5A2 SLX9 SMARCA4 SMG7 SMIM12 SMIM43 SMOC1 SNAP23 SNN SNORC SNRPA1 SNRPC SNRPF SNX10 SNX15 SNX24 SNX8 SOX11 SOX7 SOX9 SP4 SPATA31E1 SPATA4 SPMIP6 SPRTN SPSB4 SPTBN2 SPTLC2 SPTSSA SRA1 SRD5A1 SRGAP3 SRRD SRSF3 ST18 ST6GALNAC3 STAT4 STK10 STMN3 STPG3 STX7 SULT2B1 SUMO2 SUPT5H SUPT6H SV2C SYDE2 SYNGAP1 SYT8 SYVN1 SZRD1 TAAR1 TADA2B TAF1A TANGO2 TANGO6 TBC1D2B TBC1D32 TCEA1 TCF20 TCTN2 TDRD10 TEC TECTB TEDC1 TEDC2 TEKT1 TEKT4 TEKTL1 TEN1 TEX10 TEX9 TFAP4 TFPI2 TGFB3 TGM4 THNSL2 THTPA TICAM2 TJAP1 TLCD1 TLR1 TLR6 TM7SF2 TMC6 TMCO1 TMCO6 TMED1 TMED7 TMED7-TICAM2 TMEM11 TMEM116 TMEM150A TMEM150B TMEM184C TMEM218 TMEM237 TMEM41B TMEM62 TMEM63B TMPRSS12 TNFAIP3 TNFRSF6B TNNT2 TOMM40L TOMM5 TOP1 TOP2A TOP2B TPCN2 TPD52L3 TRAF1 TRAFD1 TRAPPC12 TRAPPC2L TRARG1 TREM2 TRIAP1 TRIM21 TRIM22 TRIM36 TRIM49B TRIM63 TRIM64C TRIM67 TRMT61A TRPC1 TRRAP TSEN54 TSPAN15 TSPYL5 TSSK1B TTC21A TTC21B TTLL5 TUBG1 TUBG2 TULP1 TWF2 TXNDC12 TYSND1 UBA52 UBAP1L UBE2B UBE2K UBE2L3 UBOX5 UCK2 UCP1 UFL1 UGCG UIMC1 ULBP3 ULK1 UNC45A UQCC5 USP24 USP29 USP36 USP38 USP39 UST UTP15 VAMP5 VARS2 VCAM1 VIRMA VPS33A VPS51 VTCN1 VTI1A WAC WARS1 WARS2 WDR26 WDR4 WDR48 WDR82 WDR91 WWC1 XKR8 XPO4 XRCC3 XRCC5 XTBD1 YDJC YY1 ZBED5 ZBED8 ZBTB46 ZCCHC10 ZCWPW2 ZDHHC14 ZDHHC3 ZFHX2 ZFHX3 ZFPL1 ZFR ZFYVE9 ZGPAT ZHX3 ZKSCAN2 ZNF106 ZNF107 ZNF282 ZNF32 ZNF460 ZNF518B ZNF532 ZNF555 ZNF613 ZNF619 ZNF621 ZNF683 ZNF691 ZNF695 ZNF705D ZNF729 ZNFX1 ZNHIT2 ZSCAN21 ZSWIM2 ZYX
Column: Table_2.XLSX-Sheet1-Unnamed_1
Caption: All the 9,541,57**2**  Click here for additional data file

Genes (1181): ABCA1 ABCA10 ABCA6 ABCA9 ABCB9 ABCD2 ABCG8 ACO2 ACOXL ACSF3 ADAD1 ADAD2 ADAM18 ADAM2 ADGRE1 ADGRF1 ADGRF5 ADRA1A AEN AFF1 AGAP2 AGPAT2 AGTPBP1 AHDC1 AHI1 AHNAK2 AIMP2 AKIRIN1 AKIRIN2 AKR1C1 AKR1E2 ALDH1L1 ALPK2 AMFR ANAPC1 ANAPC5 ANGPT2 ANKEF1 ANKFN1 ANKRD33 ANKRD33B ANKRD55 ANTXR1 ANXA4 ANXA7 AP3D1 APAF1 APBA1 AQP1 AQP10 ARAP3 ARB2A ARF1 ARF4 ARFIP1 ARHGAP19 ARHGAP24 ARHGAP26 ARHGAP31 ARHGAP35 ARHGEF25 ARHGEF3 ARID1A ARID2 ARL10 ARSG ASNS ASPHD2 ASTL ASXL2 ATAD5 ATG16L1 ATL1 ATP1A4 ATP2A2 ATP6V0A1 ATP6V1A ATP8B2 ATR ATXN1 ATXN2 AUH B4GALNT1 BABAM1 BACC1 BACH2 BAD BAK1 BANF1 BATF BATF3 BBS4 BCAT2 BCKDK BCL10 BCL2L11 BDNF BIRC7 BMP10 BOLA3 BORCS8 BORCS8-MEF2B BRAP BRF1 BRSK1 BSPRY BTBD19 BTBD2 BTN3A3 C10orf105 C19orf38 C1S C1orf167 C1orf52 C2 C2orf69 C5orf46 C6orf132 C6orf163 C6orf62 C8orf74 C9orf152 C9orf57 CA10 CACNA1I CACNA1S CACNA2D2 CADM1 CAMK2B CAMK2G CAMKK1 CAP1 CAPN7 CAPSL CARD6 CARM1 CARMIL1 CASC3 CASQ1 CASTOR1 CATSPER1 CBFA2T2 CBLB CCDC12 CCDC126 CCDC134 CCDC183 CCDC39 CCN6 CCNA1 CCNI CD274 CD28 CD3D CD3G CD40 CD48 CD58 CD6 CD63 CD68 CD69 CD80 CD86 CDC16 CDC45 CDC7 CDCP2 CDH20 CDH3 CDK3 CDKN2B CDSN CDYL2 CELA3B CENPO CFAP70 CFB CGA CHAC1 CHAF1A CHCHD2 CHD6 CHEK2 CHRM1 CHST12 CIDEA CIMAP1A CKAP2L CLDN11 CLEC12B CLEC16A CLEC2A CLEC2D CLIP1 CLMP CLTC CMKLR2 CNOT1 CNOT2 CNST COL11A2 COL5A1 COPA COPB2 COX16 CPSF6 CPSF7 CPT1C CR1L CREB1 CRMP1 CRTAC1 CRTAP CRY2 CSF2RB CSF3R CSGALNACT2 CSK CSTPP1 CTDSP1 CTSH CUX1 CXCL13 CXCR5 CXXC4 CYB5B CYBC1 CYP1A2 CYP1B1 CYP24A1 CYP27B1 CYP2B6 CYP2R1 DAOA DAP DCAF1 DCAF8 DCST1 DDAH1 DDB2 DDHD1 DDX19A DDX43 DDX6 DENND10 DENND1C DENND3 DENND4C DENND5A DENND6A DEPDC4 DET1 DEXI DGKQ DHRS11 DHX15 DIAPH1 DIO2 DIP2C DIPK1A DIPK1B DKKL1 DLD DLEC1 DLEU7 DLG5 DMWD DNAH12 DNAH17 DNAJC1 DNAJC21 DNAJC30 DNAJC7 DNM2 DOCK3 DOT1L DPH5 DPH6 DPY19L3 DPYD DUSP19 DYNC1I2 DYRK1A E2F2 EAF2 EBLN1 ECD EDIL3 EEF1AKMT3 EFCAB13 EFCAB5 EGFR EIF1AD EIF2AK3 EIF2B3 EIF2D EIF3A EIF3B EIF3D ELMO1 ENAH ENTPD7 EOMES EP400 EPC1 EPC2 EPS15L1 ERCC8 ERI1 ERICH5 ERMAP ESRRA ETFB ETS1 ETV7 EVI5 EVPL EXOC7 EXTL2 FABP2 FAM120B FAM149A FAM149B1 FAM163A FAM167A FAM168B FAM184A FAM228B FAN1 FASTKD3 FBF1 FBLIM1 FBN3 FBXO43 FBXW11 FCGR2B FCHSD1 FCHSD2 FCRL1 FCRL2 FCRL3 FCRL4 FCRL5 FGD5 FGD6 FGFBP1 FHDC1 FKBP10 FKBP1B FKBP6 FLOT2 FMNL1 FNIP1 FOLH1 FOSL2 FOXA3 FOXE1 FOXJ3 FOXP1 FTCDNL1 FYB2 FYCO1 FYN GAK GALC GALNT8 GAN GAP43 GATA3 GC GDI2 GDPD5 GFI1 GFPT1 GGNBP2 GIMAP1-GIMAP5 GIMAP5 GIMAP8 GJB7 GKN1 GLB1 GLCCI1 GLI1 GLRA1 GLS2 GMDS GNAI2 GNG10 GNG12 GOLGB1 GOLPH3L GPALPP1 GPAM GPR65 GPR87 GPRC5B GRAP2 GRB2 GRPEL1 GRTP1 GSDMB GTF3C4 GTPBP3 GUCY2C GZMB HAPSTR1 HAT1 HBEGF HCN2 HDAC3 HDAC7 HDGFL2 HDHD2 HEATR1 HECA HECTD4 HECW2 HEG1 HEMK1 HFE HINT1 HKDC1 HLA-DOA HLA-DOB HLTF HMGCL HMGXB4 HNRNPM HORMAD1 HORMAD2 HPD HPS3 HRH1 HS2ST1 HSD17B3 HSD17B4 HSF2 HSPA4 HTT HYLS1 IBA57 ICA1 ICA1L ICAM1 ICAM3 ICAM5 ID3 IDE IDI1 IDUA IFI16 IFI30 IFIH1 IFNGR1 IGSF23 IKZF3 IL12A IL12B IL12RB1 IL17REL IL1RN IL20RA IL22RA2 IL2RA IL38 IL6 IL7 IL7R ILDR1 INAVA INSL6 IP6K3 IPCEF1 IQCB1 IQCK IQCN IQGAP1 IQUB IRAK3 IRF1 IRS2 ISG20 ITGA3 ITGAM ITGB3 ITLN1 ITLN2 ITPKB ITPR3 IWS1 IZUMO1 JADE2 JAK1 JAK2 KASH5 KAT8 KCNK1 KCNK10 KCNK16 KCNK18 KCTD13 KDELR3 KDF1 KHDC1 KHDRBS1 KIAA0319L KIAA0408 KIAA1328 KIAA1549L KIAA1958 KIF11 KIF13A KIF1C KIF21A KIF21B KIF2C KIF5A KLF3 KLHL25 KLRB1 KMT2B KNTC1 KPNB1 KYNU L3MBTL2 LBH LCP1 LDHAL6A LDLRAP1 LEF1 LGALS8 LGI3 LHCGR LHX6 LIF LIMD1 LIME1 LIMK2 LIMS2 LIPH LITAF LMF2 LMO4 LMTK1 LPCAT1 LRIG3 LRRC31 LRRC34 LRRC43 LRRK1 LRTM1 LSG1 LY75 LY75-CD302 LYPD5 LYRM7 LZTFL1 MADD MAFK MAGI2 MALT1 MAN2A2 MANBA MANSC4 MAP2K2 MAP3K10 MAP3K11 MAP3K14 MAPK1 MAPK8IP2 MAPKAPK3 MARCO MARK2 MARK3 MAST3 MATN1 MBD3L1 MBNL1 MBTD1 MCHR1 MCM9 MCPH1 MDH1B MDM4 MED12L MED16 MED26 MED27 MEF2A MEF2B MERTK METTL1 METTL16 MFSD2B MGAT3 MIB1 MICB MIEF1 MIGA1 MINK1 MLIP MLLT10 MLXIP MMEL1 MMP2 MNT MORN5 MPHOSPH9 MPRIP MPV17L2 MRAS MRPL51 MRPS15 MRS2 MRTFA MSH6 MTA1 MTNR1A MUC19 MYBPC3 MYCBP2 MYNN MYO19 MYO7B MYO9B NAA25 NAB1 NANS NAP1L4 NAPEPLD NBEAL1 NCALD NCAPD2 NCAPH2 NCF4 NCK2 NCOA3 NCOA5 NDFIP1 NDRG4 NDST2 NDUFA9 NECTIN4 NEK2 NELFE NF2 NFATC1 NFKB1 NFKBIL1 NFU1 NFX1 NIPAL1 NIPAL3 NIPSNAP2 NKAPL NLN NLRC5 NLRP3 NMNAT1 NMRK1 NOL8 NOS2 NPDC1 NPEPPS NPPA NPR2 NR1D1 NR1D2 NR1H3 NR2C1 NR2F6 NSD1 NSF NSMCE2 NSRP1 NSUN4 NT5C2 NTMT2 NUDC NUDT13 NUDT14 NUDT18 NUFIP1 NUP35 NXPE3 ODAD4 OPRK1 ORC3 OS9 OSCP1 OTP OVGP1 OXNAD1 P3H4 P4HA1 PANK4 PAPOLA PARP1 PARP2 PARVA PCDH17 PCDHB4 PCDHB7 PCDHGA1 PCDHGA10 PCDHGA11 PCDHGA12 PCDHGA2 PCDHGA3 PCDHGA4 PCDHGA5 PCDHGA6 PCDHGA7 PCDHGA8 PCDHGA9 PCDHGB1 PCDHGB2 PCDHGB3 PCDHGB4 PCDHGB5 PCDHGB6 PCDHGB7 PCDHGC3 PCDHGC5 PCNP PDE11A PDE4A PDE4C PDGFB PDIA6 PDSS2 PEAK1 PECAM1 PER1 PEX13 PFKFB3 PGBD1 PGLYRP1 PHF12 PHGDH PIK3C2B PITPNM2 PKIA PLCH2 PLCL2 PLD5 PLEC PLEK PLEKHG5 PLOD1 PLTP POGLUT1 POT1 POU2AF1 PPA2 PPCDC PPHLN1 PPIE PPM1F PPP1CC PPP3CB PPP3R1 PRELID2 PREX1 PRIMPOL PRMT1 PRPF19 PRPSAP1 PRPSAP2 PRR5L PRRG4 PRSS8 PSEN2 PSMA8 PSMB3 PSMB8 PSMB9 PSMD13 PSORS1C1 PSORS1C2 PSPC1 PTCH1 PTCH2 PTP4A3 PTPN1 PTPN11 PTPN13 PTPN2 PTPRC PTPRH PTPRK PTRH2 PUS1 PUS10 PVALEF PVR PXMP4 PXT1 PYCR3 RAB3A RAB4B RAB8A RABGAP1 RAD54L2 RALB RANGAP1 RAPGEF6 RAPGEFL1 RAPSN RARA RARS2 RASGEF1A RASGRP1 RAVER1 RBM15B RBM17 RBM38 RCAN2 RDX REDIC1 REL RELA RELCH RFX4 RGCC RGS1 RHEB RHOT1 RIN3 RIPOR3 RNASE4 RNF111 RNF114 RNF145 RNF152 RNF166 RNF185 RNF19A RNF213 ROBO4 ROCK2 RP1L1 RPAP2 RPL22 RPL34 RPS6KA4 RPS6KA5 RPS6KB1 RPS9 RREB1 RRM2 RSAD2 RSL24D1 RTEL1 RWDD3 RWDD4 S1PR3 SAA2 SAA2-SAA4 SAA4 SACK1E SAE1 SAFB2 SAMD9L SANBR SARS2 SART1 SAV1 SAXO4 SCGN SCML4 SCN2B SCTR SDHA SDHB SEC22A SEC24C SEC24D SECISBP2 SEMA7A SENP3 SERINC5 SERPINB9 SETD1B SETD2 SETDB1 SF3A2 SF3B2 SFXN4 SGCG SGMS2 SGPP2 SGSM2 SH2B2 SH2B3 SH3BGR SHC2 SHISA5 SHMT1 SIDT1 SIGLEC9 SIM1 SIM2 SIRAL2 SIRT3 SKP1 SLA SLAMF1 SLAMF7 SLC10A6 SLC12A5 SLC12A7 SLC15A2 SLC16A4 SLC16A6 SLC17A1 SLC17A2 SLC17A3 SLC17A4 SLC25A12 SLC25A17 SLC25A30 SLC25A42 SLC26A3 SLC2A4RG SLC30A7 SLC35A1 SLC35D1 SLC36A3 SLC38A4 SLC38A7 SLC38A9 SLC39A10 SLC39A8 SLC40A1 SLC44A2 SLC4A7 SLC66A3 SLC67A1 SLC6A11 SLC6A16 SLC6A4 SLC7A5 SLC8A1 SLC9A3 SLC9B1 SLMAP SMARCA4 SMARCC2 SMCR8 SMG6 SMIM14 SMIM21 SMOC2 SMTN SND1 SNRNP200 SNX9 SP140 SP140L SPAG1 SPAG6 SPAM1 SPATC1L SPC25 SPEF2 SPINK13 SPMIP7 SPRED2 SPRING1 SPTBN1 SREBF1 SREBF2 SRGN SRP68 SSH2 ST3GAL4 STAB2 STARD9 STAT1 STAT3 STAT4 STEAP4 STN1 STX11 SUGP2 SUMF2 SUPV3L1 SURF6 SUSD5 SYCE3 SYCP2L SYDE2 SYK SYMPK SYNGR1 TAB1 TAB2 TADA3 TAF7 TAGAP TAOK2 TAP1 TAP2 TAPBPL TASOR2 TBC1D14 TBCE TBL2 TCF7 TCN2 TCP11L1 TCTN1 TDP1 TEC TEF TENT4A TENT5C TEP1 TERT TET2 TEX2 TFAP4 TFIP11 TGFBR3 THEMIS THPO THRA TIFAB TIMMDC1 TK1 TLE1 TM4SF5 TMC7 TMEM120B TMEM132A TMEM156 TMEM170B TMEM18 TMEM200A TMEM218 TMEM229B TMEM244 TMEM247 TMEM253 TMEM259 TMEM273 TMEM39A TMEM53 TMEM70 TMEM86B TMPRSS3 TMTC1 TNC TNFAIP8 TNFRSF1A TNFRSF1B TNFRSF25 TNFSF12-TNFSF13 TNFSF13 TNFSF13B TNFSF14 TNFSF8 TNIP3 TNKS TNP2 TOM1L2 TOP1 TOP3A TOP3B TRAF3 TRAF3IP3 TRAPPC6A TRIM14 TRIM2 TRIM45 TRMO TRMT10C TRMT61A TSC2 TSG101 TSPAN9 TSPOAP1 TST TTC28 TTC5 TTI1 TXK TXN TYR UAP1 UBAC2 UBE2D2 UBE2D3 UBE2E3 UBE2J1 UBE2T UBE4A UBLCP1 UBXN2A UCK2 UEVLD UFD1 UGT3A1 UNC13D UPF3A USP18 USP33 USP34 USP54 UTP18 VAMP1 VANGL2 VEZT VMP1 VPS26A VPS33A VSTM2B VSTM5 VSX2 VTI1A WARS1 WDR12 WDR64 WIPF1 WNT3 WNT9B WWP1 XPNPEP3 XPO4 XTBD1 YAF2 YBX3 YPEL1 YWHAB ZACN ZBTB26 ZBTB32 ZBTB38 ZBTB46 ZC2HC1A ZC3H13 ZC3H4 ZC3HAV1 ZC3HAV1L ZCCHC14 ZCCHC4 ZCCHC9 ZDHHC14 ZFP36L1 ZFP90 ZFPM1 ZFR2 ZGPAT ZHX3 ZKSCAN1 ZKSCAN3 ZKSCAN4 ZMIZ1 ZMYM4 ZNF124 ZNF175 ZNF217 ZNF229 ZNF292 ZNF3 ZNF331 ZNF365 ZNF404 ZNF652 ZNF679 ZNF691 ZNF746 ZNF774 ZNF777 ZNF841 ZNHIT6 ZPBP ZPBP2 ZSWIM8
Column: Table_1.XLSX-Sheet1-Unnamed_1
Caption: gene sets (VEGAS2 analysis conducted 26 May 2017). The detailed results are listed in **Supplementary Tables 1**  Click here for additional data file

Paper: PMC6379658
